Paper: PMC3257230
Gene lists read by software from the paper's tables and supplementary files (Rummagene). Names were converted to human gene symbols, whatever the organism studied; row order is not kept.

Column: pone.0029949.s001.xls-Sheet1-Supplementary_Table_1_Stone
Caption: **Table S1**  The Gene name, Affymetrix probeset number, percentile score (P), the entropy score (Q), P and Q ranking, and the number of tissues expressing the gene (N) are presented for each of 186 genes evaluated. The source column indicates whether the gene was evaluated by Wenzlau and Hutton (listed as H, reference 8), or was identified using a combination of P, N and Q scores (listed as P) as described in materials and methods, or was chosen as being co-expressed in islets and glomeruli (listed as G).(XLS)  Click here for additional data file
Genes (167): ABCC3, ABCC8, ACP3, ALDOB, ANXA10, APBB2, APLP1, APOH, AQP8, ARID4A, ATP2A3, C6, CCL2, CCL20, CEACAM1, CEL, CELA2A, CELA2B, CELA3A, CELA3B, CFC1, CFTR, CHGA, CHGB, CHI3L1, CITED2, CLDN7, CLPS, CLU, CNTN1, CPA1, CPA2, CPB1, CPE, CRB3, CRISP3, CRP, CRYBA2, CTRB2, CTRC, CUZD1, CXCL2, CXCL8, DEPP1, DNAJC12, DUOX2, ELF3, ELL2, ENO2, EPCAM, EPHB3, ERO1B, FGB, FOXA2, FXYD2, G6PC2, GAD1, GAD2, GADD45G, GC, GCG, GCNT3, GJA4, GLIPR1, GNAS, GNMT, GP2, HMGN3, HPN, HSD17B2, HSP90AB1, IAPP, ICA1, IER3, IGF1, INHBA, INPP5E, INS, INSM1, ISL1, ITIH4, KCNMB2, KIRREL2, KRT17, LCN2, LRRC7, MMP1, MMP7, MNX1, MT1M, MUC1, MUC6, NCOA7, NEUROD1, NKX2-2, NPHS1, NPY, NR5A2, OLFM4, PAM, PAPSS2, PAX6, PCK1, PCSK1, PDK4, PEMT, PLA2G1B, PNLIP, PNLIPRP1, PNLIPRP2, PPP1R1A, PPY, PROM1, PRPH, PRSS1, PRSS3, PTGS2, PTPRN, PTPRN2, QPCT, RAB3B, RAMP2, RARRES1, RBP4, REG1A, REG1B, REG3A, REG3G, RRAGD, SCG2, SCG3, SCG5, SCGB2A1, SCGN, SERPINA1, SERPINA3, SERPINB7, SLC30A8, SLC39A14, SLC7A8, SNAP25, SOD2, SORL1, SOX13, SOX17, SPINK1, SPP1, SST, STBD1, STC1, SYCN, SYP, SYT13, SYTL4, TACSTD2, TFPI2, TGM2, TIMP1, TM4SF4, TMEM54, TMOD1, TOB1, TPPP3, TTR, VGF, WNT4, XPO4
